Gene lists read by software from the paper's tables and supplementary files (Rummagene). Names were converted to human gene symbols, whatever the organism studied; row order is not kept.

Genes (5): CD274, CD4, CD8A, FOXP3, IDO1
Column: main.nxml--Marker

Paper: PMC6536490
